Paper: PMC9886283 (part 225 of 238)
Gene lists read by software from the paper's tables and supplementary files (Rummagene). Names were converted to human gene symbols, whatever the organism studied; row order is not kept.

Column: Table1.XLSX-target_module_dn_symbol-Unnamed_197
Caption: Click here for additional data file
Genes (2492): A2M AAAS AACS AAGAB AARS1 AASDHPPT AATF ABCA2 ABCB1 ABCB7 ABCC1 ABCC2 ABCC8 ABCC9 ABCD1 ABCE1 ABCF1 ABCF3 ABI3BP ABL1 ACADM ACAT1 ACBD3 ACBD4 ACE ACKR3 ACOT13 ACOT9 ACOX3 ACP5 ACSF2 ACSL3 ACSL4 ACSL5 ACSL6 ACSS3 ACTB ACTMAP ACTN3 ACTR10 ACVR1 ACVRL1 ACYP1 ADA2 ADAM12 ADAM30 ADAMTS6 ADAMTSL2 ADAP1 ADCK2 ADCY6 ADD3 ADGRF5 ADH5 ADM ADORA2B ADPRH ADRA2A ADTRP AFG3L2 AFTPH AGFG2 AGL AGPAT2 AGRN AGTR1 AHCYL1 AIDA AIM2 AIMP2 AKAP7 AKAP8L AKAP9 AKR7A2 AKT1 ALAS1 ALDH1A2 ALDH1B1 ALDH5A1 ALDH6A1 ALG8 ALOX15B ALOX5AP ALOXE3 ALPK1 AMD1 AMOT AMPD1 ANGPTL4 ANKEF1 ANKMY1 ANKRA2 ANKRD11 ANKRD26 ANKRD27 ANKZF1 ANO1 ANO10 ANO2 ANP32A ANP32E ANXA1 ANXA11 ANXA5 ANXA6 ANXA7 AP1G1 AP1S2 AP3M2 AP4E1 AP4S1 AP5M1 AP5Z1 APBB3 APEX1 APH1B APOBR APOL6 APP APPBP2 APPL1 APPL2 APRT APTX AQP3 ARAP1 ARAP3 AREL1 ARF1 ARFIP2 ARGLU1 ARHGAP11A ARHGAP33 ARHGDIG ARHGEF16 ARHGEF9 ARID3B ARIH1 ARK2N ARL1 ARL2 ARL4C ARL8B ARMCX1 ARNT2 ARPC1B ARPC5 ARPC5L ARPP19 ARRB1 ASAH1 ASCC1 ASCC3 ASF1A ASF1B ASIC2 ASIC3 ASMTL ASNS ASNSD1 ASPHD1 ASPM ASS1 ASXL2 ATAD2 ATF1 ATG2A ATM ATMIN ATOX1 ATP13A1 ATP2B2 ATP2B4 ATP2C1 ATP5F1B ATP5F1D ATP5F1E ATP5IF1 ATP5MC1 ATP5MC3 ATP6AP1 ATP6V0A1 ATP6V0B ATP6V0E2 ATP6V1F ATP6V1G1 ATP7A ATP8B2 ATRAID ATXN10 AXL AZGP1 B2M B3GALT2 B4GALT2 B4GALT5 B4GALT7 B4GAT1 B9D1 BACH2 BAG3 BAG5 BAIAP3 BAK1 BANF1 BANK1 BARD1 BASP1 BAZ1A BCAM BCAS3 BCKDHB BCL10 BCL11A BCL2L11 BCL2L14 BCL9 BCLAF1 BEAN1 BET1L BEX3 BEX4 BICD1 BICD2 BID BIN1 BIN2 BIN3 BIRC5 BLCAP BLK BLM BLMH BLNK BLTP2 BLVRA BMP1 BMP2 BMP5 BMPR2 BNIP3L BOP1 BPHL BRD3 BRD8 BRIX1 BRMS1 BRPF1 BRSK2 BSN BSPRY BST2 BTBD2 BTF3 BTG3 BTN2A1 BUB3 BUD23 BUD31 BZW1 BZW2 C10orf95 C17orf75 C1QBP C1orf174 C1orf54 CA12 CA4 CACNA1C CACNA1I CACNB2 CACNB3 CACNG2 CACNG3 CACYBP CADM1 CALCRL CALML3 CALU CAMK1 CAMK1D CAMKV CAMSAP2 CANT1 CANX CAP1 CAPN11 CAPN5 CAPRIN1 CARM1 CASC3 CASK CASP1 CASP10 CASP2 CASP7 CASZ1 CBLN1 CBX4 CCDC22 CCDC57 CCDC59 CCDC6 CCDC69 CCDC85B CCIN CCL11 CCL16 CCL8 CCNA2 CCNB1IP1 CCND1 CCND3 CCNF CCNG1 CCNJL CCR5 CCRL2 CCT4 CCT5 CCT6A CCT7 CD151 CD164 CD247 CD300C CD34 CD3D CD58 CD59 CD74 CD79A CD81 CD8A CD9 CD93 CDC20 CDC23 CDC25A CDC25B CDC42SE1 CDC45 CDC6 CDCA3 CDCA4 CDCA8 CDH13 CDH20 CDIP1 CDK12 CDK2 CDK20 CDK2AP2 CDK4 CDKL2 CDKL3 CDKN1A CDKN1B CDKN2D CDKN3 CDR2 CDV3 CEACAM1 CELF1 CENPA CENPC CENPF CENPI CENPN CENPQ CENPT CEP104 CEP131 CEP250 CEP295 CEP55 CEP70 CEP85 CERK CETN3 CETP CFAP74 CHAC1 CHCHD3 CHD5 CHERP CHGB CHKB CHMP1B CHMP2A CHMP4A CHORDC1 CHRNA10 CHST1 CHST10 CHST12 CHST7 CIB1 CIDEA CIRBP CIRSR CIT CKAP2 CKAP4 CKLF CKS1B CKS2 CLBA1 CLCA2 CLCN3 CLDN1 CLDN4 CLDN7 CLDN8 CLEC5A CLIC4 CLIC5 CLIP1 CLN3 CLN8 CLPP CLSTN2 CLSTN3 CLTA CLTB CLTC CLU CMC2 CNNM2 CNOT8 CNPPD1 CNR2 CNTNAP2 COA1 COA3 COBLL1 COIL COL8A2 COL9A2 COLGALT1 COLQ COMMD3 COMMD9 COMT COPB1 COPB2 COPZ1 COQ10B COTL1 COX4I1 COX5A COX6B1 COX7A1 COX7A2 COX8A COXFA4 CPD CPLX2 CPNE1 CPNE3 CPQ CPSF1 CPSF4 CPSF6 CR1 CRABP2 CRAT CREG1 CRIP2 CRIPT CRMP1 CRTAP CRY1 CRYBG2 CRYZL1 CSE1L CSGALNACT1 CSK CSNK1A1 CSNK1E CSNK1G1 CSNK2A1 CSRNP2 CSRP1 CST3 CTBP1 CTH CTLA4 CTNND1 CTPS2 CTR9 CTRL CTSL CTTN CUEDC2 CUL2 CUX2 CWC25 CWH43 CXCL5 CYB5R1 CYBA CYC1 CYP19A1 CYP2J2 CYP4F12 CYP51A1 CYTH3 DAD1 DAG1 DAGLA DARS1 DBI DBN1 DBR1 DCAF4 DCHS1 DCLK2 DCLRE1A DCP1A DCPH1 DCPS DCTD DCTN2 DCTN5 DCTPP1 DDAH1 DDX18 DDX39A DDX47 DDX5 DDX6 DECR1 DECR2 DENND1B DENND2B DENND4A DENND4B DEPP1 DERA DESI1 DESI2 DET1 DGAT1 DGKG DGLUCY DGUOK DHFR DHRS1 DHRS3 DHRS9 DHX15 DHX35 DIDO1 DIPK1A DIS3 DKK1 DLAT DLC1 DLG2 DLGAP5 DLX5 DMAC2L DMTN DNAH6 DNAI4 DNAJC28 DNAJC4 DNAL4 DNASE1 DNM1L DNMT3A DOCK9 DOK3 DOK5 DPEP1 DPF3 DPP3 DPYD DPYSL2 DRAP1 DRICH1 DSG2 DTX3 DTX4 DUS1L DUSP12 DUSP4 DUT DVL1 DVL3 DYM DYNC1H1 E2F8 EBNA1BP2 ECE1 ECH1 ECI2 EDA EDEM1 EDF1 EEF1A1 EEF1B2 EEF1E1 EFHC1 EFL1 EFNB3 EFS EGF EHHADH EHMT2 EIF1B EIF2AK1 EIF2B2 EIF2B3 EIF2S1 EIF3B EIF3E EIF3J EIF4A1 EIF4A3 EIF4B EIF4EBP1 EIF4G2 EIF5A2 EIF5B ELAC2 ELAVL1 ELF1 ELK3 ELMO3 ELOA EMC3 EMSY ENDOD1 ENDOG ENO1 ENOX1 ENSA ENTPD1 ENTPD6 EPB41L2 EPB41L4A EPB41L5 EPHA2 EPM2A EPS8L1 ERAP1 ERBB2 ERBB4 ERCC2 ERF ERGIC3 ERH ERN1 ERO1A ERO1B ERP44 ESF1 ESM1 ESRP2 ESRRA ETF1 ETFB ETNK1 ETV3 EVA1B EXOC2 EXOC3 EXOC7 EXOSC10 EXOSC4 EXOSC8 EXOSC9 EXTL1 EYA1 EYA3 EZH1 EZH2 FAAH FAAP100 FADS1 FADS2 FAF2 FAM110B FAM114A1 FAM163A FAM169A FAM216A FAM53C FANCA FARSA FAS FAT4 FBL FBLN2 FBXL6 FBXO5 FBXO7 FBXO9 FCGR2A FCMR FDPS FDX1 FEN1 FEZF2 FFAR3 FGD2 FGD6 FGF13 FGF14 FGF5 FGFBP1 FH FHL1 FHL2 FHOD3 FIBP FIG4 FKBP1A FKBP3 FKBP9 FLNA FLRT1 FLT1 FMR1 FNBP1 FOXD2 FOXK2 FOXL2 FOXO3 FOXRED2 FPGT FRAT1 FRG1 FRMPD4 FRS3 FSTL1 FTH1 FTSJ1 FUS FUT1 FUT9 FXR2 FZD1 FZD5 FZD6 GABARAPL2 GABPB1 GABRA3 GABRA5 GABRG3 GADD45GIP1 GAL3ST4 GALE GALK2 GALNT12 GAREM1 GAS6 GATA6 GATD3 GCA GCLM GCNT3 GDI1 GEMIN6 GET1 GFAP GFPT1 GFPT2 GGCT GGNBP2 GGT1 GID4 GINS1 GINS3 GIT2 GJA1 GJA5 GLB1L GLI3 GLRX GLS GLT8D1 GLUL GLYAT GLYR1 GMEB1 GMFB GMNN GMPR2 GNAS GNAZ GNG13 GNG7 GNL2 GNRH1 GOLGA4 GOLPH3 GOLPH3L GOLT1B GOSR2 GPATCH2 GPATCH2L GPATCH8 GPLD1 GPN1 GPR20 GPR65 GPR85 GPRASP1 GPRASP3 GPS1 GPSM3 GRAMD1B GREB1L GREM1 GREM2 GRIA2 GRIN1 GRK3 GRK6 GRPEL1 GRSF1 GRTP1 GSK3A GSK3B GSPT1 GSTA4 GSTK1 GSTP1 GSTT2 GTF2H1 GTF3C5 GTPBP3 GTPBP8 GTSE1 GZMH H1-2 H1-3 H2AX H2AZ1 H2BC11 H2BC5 H6PD HABP4 HACD1 HAGH HARS1 HAUS4 HDAC1 HDAC2 HDAC9 HDC HDHD5 HDLBP HECTD4 HERC4 HERC5 HERPUD1 HES2 HEY2 HIF3A HIGD1A HILPDA HIPK1 HIRIP3 HIVEP1 HK1 HLA-B HMG20B HMGA2 HMGB1 HMGB2 HMGCL HMGCR HMGCS1 HMGN1 HMGN2 HMGN3 HMMR HNRNPA2B1 HNRNPD HNRNPDL HNRNPH1 HNRNPR HNRNPUL1 HOXA10 HOXA3 HOXB7 HOXC11 HOXC13 HOXC6 HPCA HPGDS HPN HPRT1 HPS6 HPSE2 HROB HS2ST1 HS3ST3A1 HSBP1 HSD17B10 HSD17B11 HSD17B3 HSP90AA1 HSPA12A HSPA14 HSPA4 HSPA4L HSPA6 HSPB1 HSPB3 HSPD1 HSPE1 HSPH1 HTATSF1 HTN3 HTR2A IARS1 IBTK ICAM3 ICMT ID1 IDH1 IDH2 IDH3G IDI1 IFIT2 IFIT5 IFNAR1 IFNGR2 IFT22 IFT70A IGF2R IGFBP2 IGFBP4 IGFBP5 IGSF9B IKBKE IKZF2 IKZF3 IL10RA IL1A IL1R1 IL23A IL6R IL7 ILF2 ILF3 ILK IMP3 IMPA1 IMPA2 IMPDH2 INPP1 INPP5D INPP5K INSIG1 INSM1 INSR INTS3 INTS5 INTS9 IPO7 IPO9 IQCB1 IQCK IQGAP2 IQSEC3 IRAK1 IRF6 IRF9 ISOC2 IST1 ITGA10 ITGA6 ITGAV ITGB1 ITGB1BP2 ITGB3 ITIH3 ITK ITPK1 JADE1 JADE2 JADE3 JARID2 JHY JMJD6 JOSD1 JPT1 JUP KANK2 KANK3 KANSL1L KAT6A KBTBD2 KCND3 KCNJ12 KCNK5 KCNMB1 KCNMB2 KCNMB4 KCNV1 KCTD14 KCTD20 KDELR2 KDELR3 KDM1A KDM4C KDM6A KDM6B KDM7A KDM8 KDR KERA KHDRBS1 KHDRBS2 KHK KIAA0586 KIAA0930 KIDINS220 KIF14 KIF16B KIF18A KIF18B KIF20A KIF20B KIF2C KIF3A KLF13 KLF5 KLF8 KLHL23 KLHL24 KLHL29 KLHL36 KLK1 KLKB1 KLRB1 KLRD1 KLRG1 KMO KMT5B KNL1 KPNA2 KPNA4 KPNB1 KRT16 KRT17 KRT23 KRT32 KRT37 KRT7 KRT75 KRT9 KTN1 LACTB2 LAIR1 LAMB1 LAMB4 LAMC1 LAMTOR2 LAP3 LARP4 LARP7 LARS2 LASP1 LAX1 LCK LCMT2 LDAF1 LDAH LDB3 LEMD3 LEPR LETMD1 LGALS1 LGALS2 LGALS3BP LGALS4 LGALSL LHCGR LIAS LIG1 LIMS1 LIMS2 LINS1 LIPE LMNA LMNB1 LMNB2 LONP1 LRBA LRFN3 LRPAP1 LRRC14 LRRC20 LRRC23 LRRC32 LRRC59 LRRTM4 LSG1 LSM1 LSM14A LSM2 LSM3 LSM4 LSM6 LSP1 LTA4H LUC7L LUZP2 LXN LY6D LY6G6C LY6H LY96 LYN LYPLA1 LYRM1 LZTS1 MACF1 MACIR MAG MAK16 MAN2B2 MAP1A MAP1S MAP2K2 MAP2K7 MAP3K2 MAP3K4 MAP3K5 MAP3K6 MAP4K2 MAP4K4 MAP7 MAPK1IP1L MAPK6 MAPK8IP1 MAPRE2 MARCKS MARCKSL1 MARK3 MAST1 MAST3 MATCAP2 MAU2 MAZ MBD4 MBNL2 MBTD1 MC4R MCC MCF2 MCM3 MCM3AP MCM7 MCM9 MCMBP MCRS1 MCTP2 MCTS1 MCUB MDC1 MDH1 MDM2 MED1 MED25 MED8 MEF2A MEST MET METAP1 METRN METTL1 METTL8 METTL9 MEX3D MFAP1 MFAP3L MFF MFSD1 MGAT2 MGAT4A MGLL MGST2 MID1 MID2 MIER2 MIF MINDY3 MIS18A MIS18BP1 MKI67 MKNK2 MKRN2 MLF2 MLH1 MLPH MLYCD MMD MMP19 MMP2 MMP24 MMP27 MMP3 MMS19 MNMIP1 MNT MOB1A MOB3B MOG MPC1 MPG MPPED2 MPZL2 MRFAP1L1 MRM2 MRPL12 MRPL17 MRPL20 MRPL23 MRPL33 MRPL34 MRPL35 MRPL4 MRPL40 MRPL42 MRPL46 MRPS11 MRPS12 MRPS14 MRPS30 MRPS33 MRPS34 MRPS35 MRPS7 MS4A4A MSANTD2 MSL2 MSMO1 MSRB1 MST1R MSX1 MT1E MT1X MTA2 MTAP MTCH2 MTHFD1 MTHFD2 MTIF2 MTNAP1 MTR MTREX MUS81 MXD3 MXI1 MYBPH MYC MYCBP MYCL MYCN MYD88 MYF5 MYH10 MYL12B MYO15B MYO16 MYO1C MYO6 MYOT MYRIP N4BP2L1 N4BP3 NACA NACAD NAIP NAP1L1 NAP1L3 NAP1L4 NASP NAT1 NAT10 NBEA NCAPD2 NCAPD3 NCAPG2 NCAPH NCDN NCK2 NCOA4 NCOA6 NCOR1 NCOR2 NCR3 NCS1 NCSTN NDC1 NDC80 NDFIP1 NDN NDRG4 NDUFA1 NDUFA10 NDUFA3 NDUFA8 NDUFA9 NDUFAB1 NDUFAF3 NDUFB1 NDUFB7 NDUFC1 NDUFV1 NEB NEDD9 NELFB NELFCD NELFE NELL2 NENF NEU3 NEUROD2 NEUROD6 NFAT5 NFATC1 NFATC4 NFIB NFKB2 NFYA NHERF1 NHERF2 NIN NIPA2 NIPAL3 NIPSNAP1 NIPSNAP2 NISCH NIT2 NKG7 NKX2-2 NLE1 NME3 NME4 NMT1 NNT NOAZFP NOD2 NOL11 NOL4 NOLC1 NOP16 NOSIP NOTCH2 NOX4 NPC2 NPEPPS NPHP4 NPIPB3 NPM1 NPM3 NPY NR0B2 NR2F1 NR2F2 NR2F6 NR3C1 NR4A2 NRAS NRDE2 NRG2 NRL NSMF NT5DC3 NT5M NTM NTSR2 NUCB1 NUCLEOLIN NUDCD3 NUDT1 NUDT13 NUDT18 NUDT2 NUDT6 NUMA1 NUP155 NUP188 NUP58 NUP62 NUP85 NUP88 NUSAP1 NVL NXF1 NYNRIN OARD1 OBI1 OBSL1 ODF2 OGA OGDH OGFOD3 OIP5 OLA1 OPA3 OPLAH OR10H3 OR12D2 OR12D3 ORAI2 ORAI3 ORC4 ORC6 OSBPL10 OSBPL3 OSGEP OSGIN1 OTUD4 OXA1L OXTR P2RX1 P3H4 PA2G4 PABPC4 PACS1 PAFAH1B1 PAFAH1B3 PAICS PAK2 PAK3 PAMR1 PAPOLA PAPSS1 PAPSS2 PARM1 PARP1 PARP12 PARP2 PARPBP PATJ PATZ1 PAX8 PAXIP1 PBK PBRM1 PCBD1 PCDH9 PCDHB11 PCDHB3 PCDHGC3 PCIF1 PCLAF PCLO PCM1 PCSK1 PCSK2 PCYT1B PDCD6IP PDE6D PDE7B PDE9A PDGFC PDHX PDIA4 PDIA6 PDLIM2 PDPR PDXK PDYN PDZD7 PEA15 PEBP1 PEF1 PEG10 PEMT PEPD PEX12 PEX14 PEX16 PEX2 PEX3 PFAS PFDN1 PFDN4 PFKFB1 PFKFB2 PFKL PFN1 PGK1 PGLS PGM1 PGRMC1 PHB1 PHC1 PHC3 PHF24 PHF7 PHF8 PHGDH PHTF1 PI4K2A PIAS2 PIAS3 PIEZO2 PIGB PIGK PIGT PIGV PIK3C2B PIK3CA PIK3CB PIK3R4 PIKFYVE PIN1 PIP4K2B PITRM1 PJA2 PKD1 PKN1 PLA2G3 PLA2G4A PLA2R1 PLAC8 PLBD1 PLCB1 PLCB4 PLCL1 PLCL2 PLD2 PLEKHA4 PLEKHG3 PLEKHG6 PLEKHM1 PLEKHM2 PLEKHO1 PLGRKT PLIN1 PLIN3 PLK1 PLOD1 PLOD2 PLOD3 PLS3 PLSCR4 PLTP PLXNB1 PLXNB2 PMF1 PML PMPCB PNMA2 PNMT PNN PNP POF1B POLA1 POLA2 POLB POLD2 POLD4 POLE POLE2 POLE3 POLL POLQ POLR1C POLR2D POLR2G POLR2I POLR2L POLR3D POLR3K POMP PON2 POP5 PORCN POU2F1 PPARGC1A PPAT PPCS PPFIA2 PPFIA3 PPIA PPIF PPIP5K1 PPM1E PPP1CA PPP1R10 PPP1R13L PPP1R16B PPP1R17 PPP1R2 PPP1R37 PPP2R1A PPP2R1B PPP2R2A PPP2R5A PPP3CB PPP4C PPP4R1 PPP4R2 PPP6R2 PPP6R3 PPRC1 PRAF2 PRAMEF10 PRC1 PRCC PRCP PRDM1 PRDM10 PRDM13 PRDM5 PRDX1 PRDX2 PRDX3 PRDX4 PRELID3A PRICKLE3 PRKAB1 PRKACA PRKAG1 PRKCB PRKCG PRKCH PRKCZ PRKD2 PRKDC PRKN PRKRIP1 PRKX PRLR PRMT1 PROCR PROM1 PROZ PRPF19 PRPF8 PRPSAP2 PRR13 PRR36 PRR7 PRRC2B PRRC2C PRRX1 PSAP PSIP1 PSMA3 PSMA4 PSMA5 PSMA7 PSMB1 PSMB3 PSMB4 PSMB6 PSMB7 PSMB9 PSMC2 PSMC6 PSMD11 PSMD12 PSMD13 PSMD3 PSMD6 PSMD8 PSME1 PSME2 PSME3 PSME4 PSMG1 PSRC1 PSTPIP1 PSTPIP2 PTBP1 PTCD2 PTCH2 PTDSS1 PTER PTGES2 PTGES3 PTGIS PTOV1 PTPN1 PTPN12 PTPN18 PTPN22 PTPRF PTPRH PTPRK PTPRO PTTG1 PTTG1IP PUM1 PUM3 PWP1 PXDN PXMP4 QPRT QSER1 R3HDM2 RAB11A RAB11FIP1 RAB1B RAB27A RAB32 RAB33A RAB36 RAB5A RAB6A RABEPK RAC1 RAD51AP1 RAD51B RAD54B RAD9A RAE1 RALGPS1 RAMP3 RAN RANBP2 RANBP9 RAP1B RAPGEF4 RAPSN RARG RARRES2 RASGRP2 RB1CC1 RBFOX2 RBM10 RBM14 RBM3 RBM34 RBM38 RBM42 RBM47 RBM4B RBPJ RBX1 RCAN2 RCHY1 RCN2 RECQL RECQL5 REEP4 REEP5 REL REM1 REPS2 RER1 RETREG2 REV1 RFC4 RFTN1 RFX2 RFX5 RFX7 RFXAP RGCC RGL2 RGS11 RHBDF2 RHOBTB3 RIBC2 RIC8A RIF1 RIMBP2 RIN2 RING1 RIPK1 RLF RMDN3 RMND1 RMND5A RMND5B RNASE6 RNASEH2A RNASEL RNF10 RNF146 RNF31 RNF41 RNF43 RNF44 RNF7 RNFT1 RNPEP RNPS1 ROBO1 ROBO4 RPA1 RPA2 RPA3 RPAP2 RPE RPIA RPL12 RPL13A RPL15 RPL17 RPL18 RPL19 RPL22 RPL26L1 RPL27A RPL28 RPL31 RPL32 RPL35A RPL36 RPL36AL RPL37 RPL37A RPL39L RPL4 RPL41 RPL7A RPLP0 RPLP1 RPN1 RPN2 RPP38 RPS12 RPS14 RPS15A RPS2 RPS24 RPS27 RPS27A RPS29 RPS3 RPS4Y1 RPS6 RPS6KA5 RPS6KA6 RPS6KC1 RPS7 RPS8 RPUSD2 RRAGA RRAS RRM2 RRP15 RRP1B RSAD1 RSBN1 RSL1D1 RTCA RTCB RTRAF RUFY1 RUSF1 RUVBL2 RWDD1 RXYLT1 RYR3 S100A10 S100A12 S100A13 S100A5 S100A8 S100B S100P S100PBP S1PR5 SAC3D1 SACM1L SACS SAE1 SAMD4A SAMD4B SAMSN1 SAP30 SAR1B SCAF8 SCAMP2 SCAMP3 SCARF1 SCCPDH SCEL SCGB1D2 SCGN SCML1 SCN1A SCN3B SCN7A SCNM1 SCNN1B SCNN1D SCP2 SCYL2 SDAD1 SDC1 SDHB SDHC SDR39U1 SDS SEC11A SEC14L5 SEC16A SEC23A SEC24A SEC61B SEC61G SEC62 SECTM1 SEH1L SEMA6C SENP3 SEPHS1 SERBP1 SERPINA7 SERPINB1 SERPINB2 SERPINB4 SERTAD3 SET SETD3 SEZ6L SF1 SF3B2 SF3B4 SF3B5 SFRP4 SFRP5 SH2D3A SH3GL2 SH3GLB1 SH3GLB2 SH3TC2 SHCBP1 SHLD2 SHOC2 SHQ1 SIKE1 SIL1 SIRPA SIRT1 SIRT2 SIRT5 SIRT6 SIVA1 SIX1 SKP2 SLBP SLC13A3 SLC14A1 SLC16A10 SLC16A3 SLC17A5 SLC1A1 SLC20A1 SLC20A2 SLC22A3 SLC24A1 SLC24A2 SLC25A10 SLC25A12 SLC25A13 SLC25A15 SLC25A16 SLC25A17 SLC25A3 SLC25A37 SLC25A4 SLC25A5 SLC29A1 SLC2A11 SLC2A6 SLC2A9 SLC30A9 SLC35E2B SLC35F6 SLC35G2 SLC39A4 SLC47A1 SLC4A1AP SLC4A4 SLC52A1 SLC52A2 SLC5A1 SLC6A1 SLC6A12 SLC6A13 SLC6A15 SLC6A9 SLC75A1 SLC7A10 SLC7A4 SLC7A5 SLC7A8 SLC9A2 SLC9A5 SLC9A6 SLCO1C1 SLITRK3 SLPI SMARCA4 SMARCA5 SMARCC1 SMARCD1 SMC4 SMG1 SMG5 SMG9 SMU1 SMURF2 SNAP23 SNAPC1 SNAPC5 SND1 SNPH SNRK SNRNP25 SNRPA1 SNRPC SNRPD3 SNRPE SNRPF SNRPG SNUPN SNW1 SNX6 SOCS1 SOD2 SON SORBS2 SORD SORT1 SOS1 SOWAHC SOX13 SOX2 SOX21 SOX4 SP2 SPA17 SPAG9 SPATS2L SPC25 SPCS1 SPCS3 SPDL1 SPG21 SPHK2 SPI1 SPINT1 SPN SPOCK2 SPR SPRED2 SPRY1 SPRY4 SPTAN1 SPTBN1 SPTBN2 SPTBN5 SQLE SQOR SQSTM1 SRGAP3 SRI SRP14 SRP54 SRP72 SRPRB SRR SRRT SRSF3 SRSF7 SSBP1 SSPN SSR1 SSR4 SSRP1 SST ST18 ST3GAL2 ST3GAL5 ST8SIA3 STAMBP STAT4 STEEP1 STIM1 STK10 STK16 STK17A STK25 STK3 STK38L STMN1 STMN3 STRAP STUB1 STX11 STX17 STX4 SUB1 SUGCT SUPT16H SUPT6H SUSD6 SUV39H1 SUV39H2 SUZ12 SYNDIG1 SYNGR2 SYNPO SYT11 SYT5 SZT2 TACC3 TAF4B TAF9 TARBP2 TAS2R16 TASOR2 TBC1D13 TBC1D4 TBC1D9 TBCC TBCE TBK1 TBL1X TBL1XR1 TBL2 TBP TBX21 TBX5 TBXA2R TCAF1 TCEAL4 TCEAL9 TCERG1 TCF12 TCF21 TCF3 TCFL5 TCIRG1 TCL1A TCN2 TDP1 TDRD7 TEAD3 TEAD4 TECR TEF TELO2 TENT4A TENT5A TERF2IP TES TESK1 TET3 TEX14 TFAP2A TFB1M TFB2M TFDP1 TFE3 TFEB TFG TFPI TGFBI TGFBR1 THAP1 THAP10 THAP12 THEMIS2 THOC1 THOC5 THYN1 TICAM1 TIGAR TIMELESS TIMM17A TIMM17B TIMM8A TIMM8B TIMM9 TIMP1 TIPIN TIPRL TJP1 TJP2 TLCD3A TLE1 TLE2 TLK1 TLK2 TLL2 TLR8 TM2D1 TM4SF1 TM6SF1 TM7SF2 TM9SF2 TM9SF4 TMED1 TMED10 TMEFF1 TMEM109 TMEM11 TMEM151B TMEM160 TMEM161A TMEM164 TMEM214 TMEM230 TMEM33 TMEM35A TMEM39B TMEM53 TMEM59 TMEM97 TMEM9B TMLHE TMPO TMX1 TNFAIP2 TNFRSF14 TNFSF10 TNIK TNIP1 TNNC1 TNNI3 TNS3 TNS4 TOM1 TOM1L2 TOMM22 TOMM34 TOMM70 TOP1 TOP2A TOPBP1 TOR1B TP53 TP53AIP1 TP73 TPI1 TPM1 TPO TPP1 TPPP TPSAB1 TPST2 TRA2A TRA2B TRAF3IP2 TRAF4 TRAM2 TRAPPC13 TRAPPC4 TRDMT1 TREM2 TRHDE TRIAP1 TRIB1 TRIM14 TRIM24 TRIM28 TRIM37 TRIM45 TRIM46 TRIM62 TRIO TRIP13 TRIP6 TRMT11 TRMT112 TRMT2A TRO TROAP TRPM3 TRPV4 TSC22D4 TSG101 TSKS TSKU TSLIG3A TSNAX TSNAXIP1 TSPAN13 TSPAN3 TSPAN4 TSPAN6 TSR1 TTBK2 TTC13 TTC17 TTC19 TTC27 TTC4 TTK TUBA1B TUBA4A TUBB TUBB4B TUBB6 TUBG1 TUT1 TWF2 TXLNA TXNL4A TYK2 TYMS TYRO3 U2AF2 U2SURP UAP1 UBA1 UBAP2L UBE2A UBE2C UBE2D2 UBE2G1 UBE2M UBE2N UBE2S UBE2W UBE2Z UBE3C UBFD1 UBL3 UBN1 UBP1 UBR7 UBXN1 UBXN6 UCN UEVLD UFD1 ULK2 UNC119B UNC13A UNC50 UNC93A UNG UQCC1 UQCR10 UQCRFS1 UQCRQ URM1 USF2 USP14 USP2 USP22 USP24 USP27X USP32 USP39 USP48 USP6NL USP7 USP8 UTP11 UTP20 UTP6 VAMP5 VASP VAV2 VBP1 VCAM1 VDAC2 VDAC3 VEGFB VGLL3 VGLL4 VHL VIP VKORC1 VNN1 VPS11 VPS16 VPS26A VPS28 VPS53 VPS72 VRK1 VTN VWA1 WAC WARS1 WARS2 WASHC4 WASHC5 WBP4 WDFY3 WDR1 WDR12 WDR26 WDR43 WDR6 WDR82 WEE1 WHRN WIPF1 WIPI1 WNT5A WNT6 WSB2 WTAP WWC3 WWTR1 XBP1 XCL1 XPO1 XPO6 XRCC5 XRCC6 XYLT2 YARS2 YBX1 YIPF2 YJU2B YME1L1 YTHDC1 YTHDF2 YWHAE YY1 YY1AP1 ZAP70 ZBBX ZBTB11 ZBTB14 ZBTB24 ZBTB32 ZBTB48 ZBTB5 ZC3H13 ZC3H14 ZC3H4 ZDHHC13 ZDHHC24 ZDHHC4 ZDHHC6 ZDHHC7 ZER1 ZFAND5 ZFP2 ZFP64 ZFR ZFYVE26 ZHX2 ZHX3 ZMAT3 ZMAT5 ZMIZ1 ZMYM3 ZMYND11 ZNF107 ZNF112 ZNF132 ZNF14 ZNF146 ZNF165 ZNF185 ZNF215 ZNF225 ZNF234 ZNF239 ZNF248 ZNF268 ZNF3 ZNF337 ZNF34 ZNF385D ZNF408 ZNF423 ZNF440 ZNF45 ZNF557 ZNF654 ZNF671 ZNF675 ZNF74 ZNF75D ZNF76 ZNF839 ZNF862 ZNHIT3 ZNRD2 ZSCAN9 ZSWIM8 ZWILCH ZWINT
